Paper: PMC11286965
Gene lists read by software from the paper's tables and supplementary files (Rummagene). Names were converted to human gene symbols, whatever the organism studied; row order is not kept.

Column: 41419_2024_6929_MOESM2_ESM.pdf-0-Antibody
Genes (6): ADRM1 FASN FSCN1 GAPDH SIAH1 UCHL5
